Paper: PMC10336352
Source: Rummagene, which extracts columns of genes from supplementary tables. Genes are given as human symbols even where the study used another organism, and not in the table's order.

Column: fncel-17-1187400.pdf-1-Unnamed_0; fncel-17-1187400.pdf-2-Unnamed_0; fncel-17-1187400.pdf-3-Unnamed_0; Data_Sheet_2.docx-3-Unnamed_0; Data_Sheet_2.docx-5-Unnamed_0; and 1 more
Caption: was triplicated. The primers were purchased from Tsingke Biotechnology (Beijing, China) and detailed in **Supplementary Table 8**  Click here for additional data file
Genes (9): C2 C3 C4A C5 CFB CFD CFH CFI MBL2
